Paper: PMC7031720
Gene lists read by software from the paper's tables and supplementary files (Rummagene). Names were converted to human gene symbols, whatever the organism studied; row order is not kept.

Column: BMRI2020-9107140.nxml--CRC_lines
Caption: hyperthermia. Potential relationships between rAAV transduction, AAV receptor, and HSP expression are collected in **Table 1**  Summary of hyperthermia influence on rAAV transduction efficiency of CRC and colon fibroblast cellsHyperthermia conditions (43°C, 1 h)Increase of rAAV receptors expressionHSPG1HSPG2Increase of HSP expressionHSP90AB1HSPA2HSPA5HSPA6HSPA8HSPA9HSPB1HSF4
Genes (10): HSF4, HSP90AB1, HSPA2, HSPA5, HSPA6, HSPA8, HSPA9, HSPB1, HSPG2, SDC2
